Paper: PMC10169935
Gene lists read by software from the paper's tables and supplementary files (Rummagene). Names were converted to human gene symbols, whatever the organism studied; row order is not kept.

Column: 12672_2023_664_MOESM6_ESM.xls-工作表1-Gene_Symbol
Caption: the DEGs between cancerous and normal esophageal tissues of patients from TCGA-ESCA, GSE23400, GSE29001, GSE3342**6**  Additional file 6: Table S3. The 199 overlapped DEGs identified between cancerous and normal esophageal tissues of patients using TCGA-ESCA, GSE23400, GSE29001, GSE33426 and GSE38129 datasets
Genes (199): ABLIM1, ABLIM3, ACKR3, ACTL6A, AGRN, AMIGO2, ANO1, ANP32E, APOBEC3B, APOE, ARPC1B, ASPM, ASPN, ATAD2, ATP1A2, AURKA, AURKB, BGN, BIRC5, BUB1, BUB1B, C1orf116, CBX3, CCNB1, CCT6A, CDC20, CDC25B, CDH3, CDK1, CDKN3, CENPF, CEP55, CFD, CHRDL1, CKS1B, CKS2, COL10A1, COL11A1, COL1A1, COL1A2, COL3A1, COL4A1, COL5A1, COL5A2, COL7A1, CRISP3, CSE1L, CST1, CTSC, CXCL1, CXCL12, CXCL8, CYP4B1, DIO2, DLGAP5, DNMT1, DPT, DTL, E2F3, ECT2, EFNA1, EMP1, ENDOU, FADD, FAM107A, FANCI, FAP, FEN1, FLG, FOXM1, FSCN1, FZD6, GGH, GINS1, GPD1L, GPX3, GREM1, GYS2, HEY1, HMGB3, HOMER3, HPGD, HSPE1, HSPH1, ID4, IFI44, IFI6, IGF2BP2, IGF2BP3, IGFBP3, INHBA, ISG15, ITM2A, JAG2, KAT2B, KIF11, KIF14, KIF20A, KIF4A, KLK11, KLK12, KPNA2, KRT4, LAMA3, LAMB3, LAMC2, LAMP3, LDB3, LMNB1, LMOD1, LOXL2, MAD2L1, MAGEA6, MAL, MCM2, MCM4, MCM5, MCM6, MCM7, MELK, MEST, MET, MFAP2, MMD, MMP1, MMP10, MMP11, MMP12, MMP13, MMP3, MMP9, MTERF3, MYO1B, NEK2, NETO2, NUP107, NUSAP1, ODC1, PAICS, PARP12, PBK, PCNA, PDZRN3, PFN2, PLAU, PLXNA1, PMEPA1, PMM1, PPFIA1, PRC1, PSCA, PTHLH, PUS7, PXDN, RACGAP1, RAD51AP1, RAI14, RANBP1, RBP1, RBPMS, RCAN2, RFC4, RGS5, RRM2, SECISBP2L, SELENBP1, SERPINE1, SERPINH1, SLC39A14, SMC2, SNAI2, SNAPC1, SORBS1, SPARC, SPP1, STAT1, SULF1, TFRC, TGFBI, TGFBR3, THY1, TIMP1, TMEM45A, TMPRSS2, TMT1A, TNC, TNFAIP6, TNS1, TOP2A, TOPBP1, TPX2, TRIP13, TTK, TYMS, UBE2C, UBL3, UPK1A, VOPP1, ZWINT

Column: 12672_2023_664_MOESM7_ESM.xls-工作表1-Gene_Symbol
Caption: 199 overlapped DEGs (Fig. 1a, b, Additional file 6: Table S3). A total of 1**7**  Additional file 7: Table S4. The 173 genes expressed with consistent trends in cancerous and normal esophageal tissues identified from TCGA-ESCA, GSE23400, GSE29001, GSE33426 and GSE38129 datasets
Genes (173): ABLIM1, ABLIM3, ACKR3, ACTL6A, AGRN, AMIGO2, ANO1, ANP32E, APOBEC3B, APOE, ARPC1B, ASPM, ASPN, ATAD2, AURKA, AURKB, BGN, BIRC5, BUB1, BUB1B, C1orf116, CBX3, CCNB1, CCT6A, CDC20, CDC25B, CDH3, CDK1, CDKN3, CENPF, CEP55, CFD, CKS1B, CKS2, COL10A1, COL11A1, COL1A1, COL1A2, COL3A1, COL4A1, COL5A1, COL5A2, COL7A1, CRISP3, CSE1L, CST1, CTSC, CXCL1, CXCL8, CYP4B1, DLGAP5, DNMT1, DTL, E2F3, ECT2, EFNA1, EMP1, ENDOU, FADD, FANCI, FAP, FEN1, FLG, FOXM1, FSCN1, FZD6, GGH, GINS1, GPX3, GREM1, GYS2, HEY1, HMGB3, HOMER3, HPGD, HSPE1, HSPH1, IFI44, IFI6, IGF2BP2, IGF2BP3, IGFBP3, INHBA, ISG15, JAG2, KIF11, KIF14, KIF20A, KIF4A, KLK11, KLK12, KPNA2, KRT4, LAMA3, LAMB3, LAMC2, LAMP3, LMNB1, LOXL2, MAD2L1, MAGEA6, MAL, MCM2, MCM4, MCM5, MCM6, MCM7, MELK, MEST, MET, MFAP2, MMD, MMP1, MMP10, MMP11, MMP12, MMP13, MMP3, MMP9, MTERF3, MYO1B, NEK2, NETO2, NUP107, NUSAP1, ODC1, PAICS, PARP12, PBK, PCNA, PFN2, PLAU, PLXNA1, PMEPA1, PPFIA1, PRC1, PTHLH, PUS7, PXDN, RACGAP1, RAD51AP1, RAI14, RANBP1, RBP1, RFC4, RRM2, SERPINE1, SERPINH1, SMC2, SNAI2, SNAPC1, SPARC, SPP1, STAT1, SULF1, TFRC, TGFBI, THY1, TIMP1, TMEM45A, TMPRSS2, TNC, TNFAIP6, TOP2A, TOPBP1, TPX2, TRIP13, TTK, TYMS, UBE2C, UPK1A, VOPP1, ZWINT

Column: 12672_2023_664_MOESM5_ESM.docx-0-Gene_Name
Caption: Diagnostics, Germany. The primer sequences used in this study were listed in Additional file **5**  Additional file 5: Table S2. Primer sequences for qRT-PCR used in this study
Genes (16): CDC20, CDKN1A, CTSA, CTSB, CTSD, CTSE, CTSG, CTSH, CTSK, CTSL, CTSS, EFNA1, EPHA2, GAPDH, KARS1, UBE2L3
